Paper: PMC11471230
Gene lists read by software from the paper's tables and supplementary files (Rummagene). Names were converted to human gene symbols, whatever the organism studied; row order is not kept.

Column: mmc1.xls-FeDEGs_CR3KO-Rot_VS_WT-Rot-Table_3_Fe_DEGs_of_CR3KO_Rot_VS_WT_Rot
Genes (12): PTGS2, JUN, ALOX12B, SFN, GCH1, CHAC1, SNCA, HSPB1, ALOXE3, MMD, SAT1, PRKCA
